Paper: PMC11930861
Gene lists read by software from the paper's tables and supplementary files (Rummagene). Names were converted to human gene symbols, whatever the organism studied; row order is not kept.

Column: 10549_2024_7557_MOESM1_ESM.docx-0-Gen
Genes (36): AIP ALK APC ATM BAP1 BARD1 BLM BMPR1A BRCA1 BRCA2 BRIP1 BUB1B CASR CDC73 CDH1 CDK4 CDKN1B CDKN1C CDKN2A CEBPA CEP57 CHEK2 CYLD DDB2 DICER1 DIS3L2 EGFR EPCAM ERCC2 ERCC3 ERCC4 ERCC5 EXT1 EXT2 EZH2 FANCA

Column: 10549_2024_7557_MOESM1_ESM.docx-0-Gen_1
Genes (36): FANCB FANCC FANCD2 FANCE FANCF FANCG FANCI FANCL FANCM FH FLCN GATA2 GNAS GPC3 HNF1A HRAS KIT MAX MEN1 MET MLH1 MRE11 MSH2 MSH6 MUTYH NBN NF1 NF2 NSD1 PALB2 PDE4D PHOX2B PMS1 PMS2 POLD1 POLE

Column: 10549_2024_7557_MOESM1_ESM.docx-0-Gen_2
Genes (33): PPM1D PRF1 PRKAR1A PTCH1 PTEN RAD50 RAD51C RAD51D RB1 RECQL4 RET RHBDF2 RUNX1 SBDS SDHA SDHAF2 SDHB SDHC SDHD SLX4 SMAD4 SMARCB1 STK11 SUFU TMEM127 TP53 TSC1 TSC2 VHL WRN WT1 XPA XPC
